Paper: PMC6727585
Source: Rummagene, which extracts columns of genes from supplementary tables. Genes are given as human symbols even where the study used another organism, and not in the table's order.

Column: 13046_2019_1384_MOESM1_ESM.xlsx-mRNA_FC_1_5-Gene_Symbol; 13046_2019_1384_MOESM1_ESM.xlsx-mRNA_FC_1_5-Gene_Symbol_1
Caption: of three groups: HUVECs incubated without exosomes (control group), HUVECs incubated with exosomes form KYSE4**1**  Differentially expressed RNA between control group and hypo-Exo group. (XLSX 2643 kb)
Genes (2067): AASDHPPT ABCA7 ABCB11 ABCB7 ABCB8 ABCC5 ABCD3 ABCG5 ABHD3 ABHD4 ABLIM3 ACAA2 ACACA ACAP1 ACAT2 ACKR3 ACLY ACO1 ACOT2 ACRV1 ACSF2 ACSL1 ACSL4 ACTR2 ADA2 ADAMTS1 ADAMTS12 ADAMTS13 ADAMTS4 ADAP2 ADAT2 ADCYAP1 ADGRG5 ADGRG6 ADGRL2 ADIPOR1 ADRA1D ADSS2 AFDN AFG3L2 AFTPH AGBL2 AGPAT5 AGPS AGTPBP1 AGTRAP AHCYL1 AHSA1 AIDA AIM2 AK4 AK5 AKAP1 AKAP12 AKIRIN1 AKR1D1 ALAS1 ALCAM ALDH18A1 ALDH3A2 ALDH9A1 ALG14 ALG2 ALG8 ALK ALS2 AMBRA1 AMIGO1 AMMECR1L AMOTL1 ANAPC7 ANGEL2 ANGPT1 ANGPT2 ANGPTL4 ANKHD1 ANKRD1 ANKRD44 ANKRD50 ANKRD6 ANKRD63 ANKRD9 ANLN ANO10 ANO6 ANP32A ANP32B ANP32E ANXA5 ANXA7 ANXA8 AOX1 AP1S2 AP2B1 APAF1 APBB2 APEX1 API5 APLN APLP2 APMAP APOA1 APOO APP APPBP2 APTX AQP2 ARCN1 AREL1 ARFGAP1 ARFGEF2 ARHGAP11B ARHGAP19 ARHGAP26 ARHGDIB ARHGEF3 ARL13A ARL15 ARL4C ARL6IP1 ARMCX2 ARPC1A ARPC2 ARPP19 ARRB1 ARRDC3 ASAP1 ASAP2 ASB8 ASCC1 ASCC3 ASNS ASXL1 ATAD5 ATG13 ATG16L1 ATG4A ATIC ATL2 ATMIN ATP13A3 ATP1A1 ATP1B1 ATP1B3 ATP5F1A ATP5F1B ATP5F1D ATP6V0B ATP6V1A ATP6V1G1 ATP9A ATXN7L3B AURKA AWAT1 AZIN1 AZU1 B3GALNT1 B3GLCT B3GNT2 B3GNT4 BACE2 BAG5 BASP1 BCAT1 BCL2L11 BCL2L14 BET1 BEX3 BHLHA9 BIVM-ERCC5 BKGD BLID BLOC1S6 BLTP1 BLTP3B BLVRA BMP2K BMP6 BNIP3L BORCS5 BORCS7 BPGM BRAF BRI3BP BRICD5 BRIX1 BSCL2 BSDC1 BSPH1 BTBD16 BTBD7 BTG3 BUB1 BUB3 BZW1 C11orf86 C12orf75 C19orf12 C1QBP C1QL3 C1orf115 C1orf174 C1orf52 C2CD5 C4orf46 CAB39L CACNA2D4 CACNG8 CACYBP CALCRL CALD1 CALR CALU CAMK2N2 CAMK4 CANX CAP1 CAPN10 CAPN2 CAPRIN1 CAPRIN2 CARD6 CASP8 CAST CBFA2T2 CBS CBX1 CBX5 CCDC169-SOHLH2 CCDC186 CCDC190 CCDC34 CCDC47 CCDC77 CCDC82 CCKBR CCL11 CCL2 CCL20 CCL24 CCN2 CCNE1 CCNH CCNT1 CCSER2 CCT3 CCT4 CCT5 CCT6A CCT7 CCT8 CD14 CD2BP2 CD36 CD47 CD52 CD55 CD9 CDC123 CDC27 CDC45 CDC50A CDC6 CDC7 CDCA2 CDCA7L CDCA8 CDH16 CDH19 CDH20 CDHR4 CDIN1 CDK1 CDK2 CDKN1B CDKN3 CDNF CDR2 CEACAM1 CEACAM19 CEACAM4 CEBPG CELF5 CEMIP2 CENPK CENPN CEP104 CEP170 CEP192 CEP55 CEP78 CERS6 CFAP144 CFAP20 CFAP53 CFAP54 CFAP74 CFAP97 CFHR3 CGGBP1 CGNL1 CHADL CHAF1B CHCHD3 CHD1 CHD5 CHD8 CHD9 CHFR CHMP2B CHMP3 CHMP4C CHP1 CHRAC1 CHRM2 CHRNB3 CHRNG CHTOP CIB4 CIBAR2 CIDEC CIRSR CKAP2 CKAP2L CKAP5 CLASP1 CLCA1 CLCN3 CLDN34 CLDN5 CLDND2 CLEC2D CLEC3B CLEC4A CLIC4 CLINT1 CLIP1 CLIP4 CLMP CLNS1A CLSTN2 CLTC CMAS CNN1 CNOT7 CNOT8 CNOT9 CNTRL COA6 COA7 COBLL1 COL2A1 COLGALT1 COPA COPS3 CORO1C COX15 CPSF2 CRACR2A CRELD2 CRISPLD1 CS CSF1 CSMD1 CSNK1A1 CSNK2A1 CSNK2A2 CSPP1 CST9 CTDSPL CTHRC1 CTNNBL1 CTNND1 CTSE CTSK CTSV CUEDC2 CUL1 CUL3 CUL4B CWC22 CXCL1 CXCL11 CXCL8 CXCR4 CYB5R4 CYBRD1 CYCS CYP2C18 CYP2R1 CYP51A1 CYRIB CYSRT1 CYTL1 DAAM1 DACT3 DAPK2 DARS2 DAW1 DAXX DAZ4 DBF4 DCAF10 DCAF16 DCLRE1C DCP2 DCPH1 DCTD DCUN1D4 DDAH1 DDB2 DDHD1 DDHD2 DDR2 DDX10 DDX11 DDX17 DDX18 DDX19A DDX19B DDX21 DDX24 DDX27 DDX42 DDX46 DDX50 DDX52 DEAF1 DEFB129 DEGS1 DEGS2 DEK DENND1C DENND3 DEPP1 DGAT2L6 DGCR2 DGKD DGKZ DHODH DHPS DHRS11 DHRS9 DHX15 DHX36 DHX9 DIDO1 DIPK1B DIPK2B DISP1 DIXDC1 DKC1 DKK1 DLC1 DLG3 DLGAP5 DLX3 DMAC2L DMXL2 DNAJA2 DNAJB1 DNAJB11 DNAJB8 DNAJC10 DNAJC11 DNAJC13 DNAJC16 DNAJC3 DNAJC4 DNLZ DNMBP DOCK5 DOCK7 DPP10 DPY19L4 DRAXIN DRG1 DROSHA DSCAM DSN1 DUSP2 DUSP26 DUSP4 DYNC1H1 DYSF DZIP1 E2F1 E2F5 E2F8 EBAG9 EBNA1BP2 ECI2 ECM1 ECPAS ECT2 EDEM3 EDIL3 EDRF1 EEF1AKMT2 EFCAB11 EFHC1 EFNA1 EFNB1 EFR3A EGR4 EID1 EIF2AK2 EIF2AK4 EIF2B1 EIF2B4 EIF3A EIF3D EIF3I EIF3J EIF3K EIF3L EIF4A3 EIF4E2 EIF4E3 EIF4G3 EIF5 EIF5A2 EIF5B ELMOD1 ELOVL6 ELP1 ELP2 EMILIN1 EMILIN3 EMP1 EMP2 ENAH ENKD1 ENOPH1 ENOSF1 ENPP1 ENTPD4 ENTPD5 EPB41L2 EPB41L3 EPCIP EPHA4 EPHB1 EPHB6 EPRS1 EPS8 ERC2 ERCC3 ERCC5 ERICH4 ERICH5 ERLIN1 ERRFI1 ERVH48-1 ETF1 ETHE1 ETNK2 EVI2A EXOC1 EXOC3 EXOC6B EXOSC3 EXOSC7 EXOSC9 EXTL2 EXTL3 EZR F10 FAABTP FAAH FAM111B FAM120B FAM124B FAM131B FAM13A FAM161B FAM163A FAM171B FAM174A FAM184B FAM3C FAM43A FAM76A FANCI FANCL FAR1 FARSB FBH1 FBL FBN1 FBXL14 FBXL3 FBXO42 FBXO45 FBXO7 FBXW2 FDFT1 FEM1A FEM1B FEN1 FER FERMT1 FEZF1 FFAR3 FGF14 FGF21 FH FIGLA FKBP14 FKBP4 FKRP FMC1-LUC7L2 FMNL2 FN1 FNBP4 FNDC3A FNDC3B FOXI3 FOXK2 FRMD6 FSTL1 FTO FUBP1 FUBP3 FYRD1 FYTTD1 G0S2 G3BP2 G6PC1 GABBR1 GABBR2 GADD45A GADL1 GALNT17 GALNT6 GARNL3 GART GATAD1 GBE1 GBP1 GBP7 GCOM1 GCSAM GCSH GEMIN5 GFM1 GFPT1 GGA3 GGACT GGCT GGTLC2 GID8 GINS2 GJA1 GLA GLCE GLE1 GLMP GLO1 GLS GLTP GLUD1 GLUD2 GMFG GMNN GMPR2 GNA13 GNAI1 GNG11 GNL2 GNPDA1 GORASP2 GOT2 GPC4 GPR143 GPR19 GPRC5B GPX1 GPX4 GPX8 GRAMD1A GRB10 GRB14 GRK7 GRM4 GRPEL1 GSDMD GSPT2 GSX2 GTF2A1 GTF2B GTF2E2 GTF2F2 GTF2IRD2 GTF3C2 GTPBP4 GTPBP8 GTSF1L GUCA1A GUCY2F GXYLT2 H2AB3 HACD2 HADHA HAGHL HAT1 HAUS4 HBS1L HCCS HDAC1 HDLBP HEATR1 HEATR5B HEBP1 HELQ HELZ HERC4 HERPUD1 HES1 HEY2 HHAT HIF3A HIPK1 HJURP HLA-DPA1 HLA-E HLTF HMGCR HMGN2 HMSD HMX1 HNF1A HNRNPA1L2 HNRNPA2B1 HNRNPA3 HNRNPF HNRNPH1 HNRNPH3 HNRNPK HNRNPR HNRNPU HOGA1 HOXA2 HOXA4 HOXA6 HOXB6 HP1BP3 HPS5 HS2ST1 HS6ST2 HS6ST3 HSD17B12 HSD17B2 HSD3B1 HSDL2 HSP90AB1 HSP90B1 HSPA1B HSPA4 HSPA4L HSPA5 HSPA9 HSPD1 HSPH1 HTR1D HTR3B HTR4 HYOU1 IARS1 IARS2 IBTK ICE1 ICMT ID1 ID2 IDH1 IER5L IFI27 IFI6 IFITM5 IFRD1 IGFL2 IGFL4 IKBIP IKBKB IKZF4 IKZF5 IL17C IL17F IL18BP IL32 IL33R IL6 IL7R ILF2 ILK ILRUN IMPACT IMPDH2 INKA1 INPP1 INPP5D INPP5F INPP5K INSYN2B INTS10 IP6K2 IPO4 IPO8 IPO9 IQCJ IQCK IQGAP1 IQGAP3 IRAG2 IRAK4 IRF3 IRF9 ISG15 ISL2 ISM1 ISX ISY1 ISY1-RAB43 ITGA2 ITGAV ITGB8 ITPR2 ITPRIP ITPRIPL1 ITSN2 IVNS1ABP IWS1 JADE3 JMJD1C JPT1 JTB JUNB KANK1 KATNAL1 KBTBD3 KCNA2 KCNAB1 KCNE1 KCNG2 KCNH7 KCNIP2 KCNJ12 KCNK12 KDELR2 KDM4B KDSR KIAA0040 KIAA0825 KIAA1191 KIAA1755 KIF11 KIF13A KIF15 KIF20A KIF20B KIF2C KIF4A KIF5B KIF5C KIFBP KIN KLF12 KLF6 KLF7 KLHL42 KLHL8 KLHL9 KLK15 KMT5B KNSTRN KPNA1 KPNA2 KPNA4 KPNA5 KPNA6 KPNB1 KRAS KRT14 KRT15 KRT19 KRT40 KRT7 KRTAP19-7 KRTAP2-4 KSR2 KTN1 LAMP2 LANCL2 LARS1 LBX1 LCA5 LCLAT1 LCN15 LCOR LDHA LEMD3 LENG1 LEO1 LEPROTL1 LGALS12 LGALS8 LGALS9 LGALS9C LGI4 LILRA6 LIMA1 LIPE LMAN1 LMBRD2 LMO4 LMO7 LMOD1 LOC102724197 LONP2 LPCAT2 LPGAT1 LPIN1 LRBA LRFN4 LRP8 LRPPRC LRRC1 LRRC17 LRRC26 LRRC3 LRRC4B LRRC8D LRRFIP2 LRRN4CL LRRTM3 LRSAM1 LSG1 LSM1 LUC7L LY6G5C LYAR LYPLA1 MACO1 MAD2L1 MAFB MAGEA3 MAGEB1 MAGI3 MANF MANSC1 MAOA MAP10 MAP1B MAP1LC3A MAP2K6 MAP3K1 MAP3K20 MAP7D3 MAPK14 MAPK9 MAPRE2 MARCKSL1 MASP1 MAT2A MAT2B MATK MBOAT1 MBTPS2 MCCC1 MCCC2 MCCD1 MCF2 MCFD2 MCM6 MCM7 MDM2 ME1 ME2 MED13L MED17 MED6 MEGF6 MEOX2 MESD MEST METAP1 METAP2 METTL26 METTL2B METTL8 MEX3A MFSD1 MGMT MICU1 MICU2 MIGA2 MINPP1 MKRN2 MMACHC MMGT1 MMP10 MMP2 MMP23B MMP3 MMP8 MND1 MOB3C MOCS3 MORF4L1 MORN2 MOSPD2 MPDZ MPHOSPH10 MPHOSPH6 MPHOSPH9 MPPE1 MPZL1 MPZL2 MRFAP1 MRGPRD MRGPRX1 MRNIP MROH5 MROH6 MRPL16 MRPL18 MRPL30 MRPL42 MRPL9 MRPS10 MRPS18B MRPS5 MRPS9 MSC MSH2 MSH6 MSMO1 MSN MT1A MT1B MT1E MT1F MT1G MT1H MT1M MT1X MT2A MTA3 MTCH2 MTERF4 MTFMT MTFR1 MTHFD1 MTHFD2 MTHFSD MTMR1 MTMR10 MTMR2 MTO1 MTRFR MTX1 MUC5B MUL1 MVK MX2 MXRA5 MYBBP1A MYCBP2 MYD88 MYH10 MYL2 MYL3 MYL7 MYO1A MYO1B MYO3B MYO5A MYO5B MYPOP N4BP1 NAA15 NAA35 NAA50 NALCN NANS NAPG NASP NAT10 NAV1 NAV3 NBAS NBPF14 NBPF9 NBR1 NCAPD2 NCAPG NCAPG2 NCAPH NCEH1 NCF2 NCKAP1 NDEL1 NDUFA12 NDUFAF5 NDUFV2 NECAP1 NEDD1 NEGR1 NEK2 NEK9 NELFCD NEMP1 NEU3 NEURL2 NEXN NFIL3 NFKBIA NFYA NGDN NGF NGRN NHLRC2 NHSL2 NID1 NIFK NIPBL NKPD1 NKTR NKX2-3 NLN NME3 NMRK1 NMUR1 NOL10 NOL7 NOLC1 NONO NOP56 NOP9 NOX1 NOXRED1 NPEPL1 NPIPB15 NPR2 NPTX2 NQO2 NR1H2 NR2C1 NR2C2 NR3C1 NR5A1 NRDC NRIP1 NRIP3 NRP2 NRXN1 NSMAF NSUN2 NT5M NUCKS1 NUCLEOLIN NUDT14 NUDT16 NUDT19 NUDT21 NUF2 NUFIP2 NUP133 NUP160 NUP58 NUP88 NUS1 NXNL2 OBP2B OCLN ODAM ODF2 OGDH OLAH OPA1 OPN1MW OR10A4 OR2AP1 OR2T10 OR2V2 OR4F5 OR4X2 OR5AN1 OR6Q1 ORC6 ORMDL1 OSBPL11 OSBPL3 OSBPL7 OSBPL8 OSGIN1 OSTF1 OXCT1 OXNAD1 P2RX4 P3H2 PA2G4 PABPC1 PAFAH1B1 PAFAH1B2 PAK1IP1 PALLD PALS1 PANK1 PANX2 PAPSS1 PARD3 PARP1 PARP4 PATJ PBK PC PCDH15 PCID2 PCM1 PCNA PCNX4 PCYOX1 PDAP1 PDCD2 PDE4C PDE4DIP PDE7B PDE8A PDIA3 PDIA4 PDIA5 PDIA6 PDLIM3 PDP1 PDSS2 PDZD8 PEPD PER1 PFAS PGC PGF PGM2 PGRMC2 PHACTR1 PHF12 PHF24 PHF3 PHIP PHKA1 PHLDA1 PHTF1 PHTF2 PIAS1 PIF1 PIGA PIGC PIGN PIGR PIGV PIK3C2A PIK3C2B PIK3CA PIK3CG PIP PIP4K2A PIP5K1A PITHD1 PKD1 PKD1L3 PKDCC PKP2 PKP3 PLA1A PLA2G4A PLA2G4F PLAAT1 PLAC8 PLCL2 PLCXD3 PLD6 PLEC PLEK2 PLEKHA5 PLIN2 PLK1 PLOD2 PLPP4 PLXNA2 PM20D2 PMEPA1 PNCK PNMA3 PNRC2 PODNL1 POGLUT1 POLA2 POLR1B POLR1E POLR1F POLR3A POMGNT2 POP1 POSTN POTEM PPA1 PPAT PPFIBP1 PPIB PPID PPL PPM1G PPP1CC PPP1R12A PPP1R15B PPP1R16B PPP1R3B PPP1R3E PPP1R3F PPP1R7 PPP2CA PPP2CB PPP2R3B PPP2R5A PPP3CA PPP6R3 PPRC1 PPT1 PRAMEF11 PRAMEF18 PRC1 PRDM6 PRELID3B PRG3 PRH1 PRKAG2 PRKAR1A PRKAR2B PRKCA PRKRIP1 PROCA1 PRPF4 PRPS1 PRPS2 PRRC1 PRRG1 PRSS2 PRSS3 PRSS54 PRXL2A PSAT1 PSMA7 PSMC1 PSMC3IP PSMD1 PSMD11 PSMD14 PSMD4 PSMD5 PSMD7 PSMD9 PSME3IP1 PSMG1 PSPC1 PSRC1 PTDSS1 PTF1A PTGDS PTGER4 PTGES3 PTGR3 PTP4A1 PTPRD PTPRJ PTPRT PUM2 PURB PVR PWWP2A PXDC1 PYGO1 QNG1 QTMAN RAB10 RAB14 RAB1A RAB21 RAB23 RAB25 RAB29 RAB31 RAB38 RAB3B RAB3IP RAB5A RAB5B RAB7A RAB8A RAB8B RABEP1 RABEPK RABGGTB RACGAP1 RAD1 RAD21 RAD50 RAD51 RAET1L RAI14 RALBP1 RALGAPB RAMP1 RANBP1 RANBP17 RAP1B RAP1GDS1 RASA3 RASSF8 RB1 RB1CC1 RBBP7 RBFA RBM23 RBM27 RBM28 RBM38 RBM39 RBMX RBMX2 RC3H1 RDH11 RDH12 RDX RECQL4 REPIN1 RERE REST RETN REV1 REXO2 RFC2 RFC5 RFX4 RFX7 RGCC RGL1 RGPD8 RGS4 RHBDF2 RHEB RHOA RHOF RHOT1 RIF1 RILPL1 RIPOR3 RLIM RLN2 RMC1 RNASEH2C RNF13 RNF130 RNF144B RNF145 RNF151 RNF19B RNF213 RNH1 RO60 ROGDI RPA1 RPA3 RPF2 RPGR RPGRIP1 RPIA RPL22L1 RPL3 RPL6 RPN2 RPP14 RPS6KC1 RPUSD2 RRAGC RRM1 RRM2 RSAD1 RSBN1 RSPRY1 RTCA RTCB RTN2 RTTN RUMY1 RUMY2 RUMY3 RUMY4 RUVBL1 SACS SAE1 SAG SAMHD1 SAMM50 SARAF SARS2 SAT1 SAT2 SBDS SCAMP1 SCAMP5 SCD SCFD2 SCN4B SCNN1B SCO1 SCRT1 SDC2 SDC3 SDE2 SDHAF1 SDR9C7 SEC13 SEC23A SEC23B SEC24B SEH1L SEL1L SEL1L3 SELENOS SEPHS1 SEPHS2 SEPTIN4 SEPTIN7 SEPTIN8 SERBP1 SERINC1 SERINC3 SERINC4 SERPINA2 SERPINB2 SERPINB6 SERPINB8 SERPINB9 SERPIND1 SESTD1 SETD2 SETD4 SETSIP SETX SF3A3 SFTPD SGCB SGIP1 SGK1 SGSM1 SGSM3 SH2B1 SH2B2 SH2D3A SH3PXD2B SHANK2 SHBG SHCBP1 SHPRH SHROOM4 SIAE SIGLEC8 SIK1 SIK3 SIM2 SIX2 SKA1 SKIC3 SKIL SKP2 SLAMF7 SLC12A2 SLC16A1 SLC1A1 SLC20A1 SLC22A10 SLC22A23 SLC22A8 SLC23A2 SLC24A5 SLC25A13 SLC25A25 SLC25A3 SLC25A31 SLC25A33 SLC25A4 SLC25A43 SLC25A5 SLC26A5 SLC31A1 SLC32A1 SLC35B1 SLC35B4 SLC35E1 SLC35F5 SLC37A4 SLC39A10 SLC39A6 SLC39A9 SLC44A2 SLC4A1AP SLC5A1 SLC5A4 SLC5A9 SLC6A2 SLC71A1 SLC7A6OS SLC9A1 SLFN11 SLX4IP SMAD5 SMC1A SMC2 SMC4 SMC5 SMCO2 SMIM11 SMIM14 SMIM20 SMNDC1 SMPD2 SMS SMURF2 SMYD4 SNAI2 SNAP29 SNTG2 SNUPN SNX7 SNX9 SOD2 SORBS2 SOX17 SOX18 SP100 SPAG11B SPAG4 SPAG9 SPARC SPAST SPATA25 SPATA31C1 SPATA31F1 SPATS2 SPATS2L SPCS2 SPCS3 SPDL1 SPG21 SPIN1 SPIN4 SPMIP4 SPMIP5 SPNS3 SPOCK1 SPOPL SPRY4 SPRYD3 SPTLC2 SQSTM1 SRGAP3 SRPRB SRSF1 SRSF10 SSB SSH2 SSU72 SSUH2 ST13 ST8SIA4 STAG2 STAM STAMBP STARD10 STARD4 STAT3 STAT6 STC1 STC2 STEAP1 STEAP1B STIM2 STIP1 STK17A STK4 STMN3 STN1 STOM STRAP STRC STRIP2 STT3B STX1B STX2 SUCO SULT1B1 SULT1E1 SUN2 SUN3 SUPT16H SUPV3L1 SURF1 SURF6 SUSD6 SVIL SWAP70 SYDE1 SYNCRIP SYNGAP1 SYNGR2 SYNJ2 SYP SYT11 SYT17 SYT2 SYTL4 TAAR9 TAB2 TAB3 TACC1 TACC3 TACR1 TACSTD2 TAF11 TAF7 TAGLN TANK TARDBP TAS1R1 TAS2R42 TBC1D10A TBC1D14 TBC1D19 TBCCD1 TBL1X TBPL1 TBX18 TBX2 TBXAS1 TCEA1 TCEAL3 TCERG1 TCF19 TCIM TCP1 TDP1 TECPR1 TECTA TEFM TELO2 TEP1 TERF2 TERT TES TEX10 TEX22 TFDP1 TFG TFRC TGFB2 TH THADA THNSL2 THOC2 THOC5 THOC7 THRAP3 THSD7A THUMPD1 TIA1 TIFAB TIMM44 TIMMDC1 TJP1 TK2 TLDC2 TLNRD1 TM2D2 TM4SF18 TM6SF2 TM9SF2 TM9SF3 TMA16 TMBIM6 TMCC3 TMCO6 TMED2 TMED5 TMEFF1 TMEM108 TMEM123 TMEM135 TMEM145 TMEM147 TMEM161B TMEM178A TMEM182 TMEM184A TMEM184C TMEM203 TMEM205 TMEM209 TMEM216 TMEM219 TMEM233 TMEM247 TMEM254 TMEM270 TMEM273 TMEM41B TMEM45A TMEM50A TMEM62 TMEM63A TMEM94 TMEM97 TMEM9B TMOD3 TMT1B TMTC3 TMX1 TMX2 TMX3 TNFRSF13C TNFSF12 TNIK TNIP1 TNPO3 TOB1 TOE1 TOP1 TOP2A TOR1AIP2 TP53INP1 TPD52 TPK1 TPM1 TPM3 TPM4 TPMT TPP2 TPRKB TPX2 TRAF1 TRAK2 TRAPPC11 TRAPPC4 TRAPPC5 TRIB2 TRIM32 TRIM4 TRIM44 TRIM47 TRIM59 TRIM63 TRIO TRIP10 TRIP11 TRIP13 TRMT1L TRMT6 TRPM2 TSC22D3 TSEN34 TSLIG3A TSN TSPAN13 TSPAN15 TSPAN3 TSPO TSPOAP1 TSR2 TTC3 TTF1 TTF2 TTI1 TTL TTLL7 TUBD1 TUBGCP4 TXNDC12 TXNDC9 TXNL1 TXNRD1 TYMP TYMS U2AF1 UAP1 UBA5 UBA7 UBAP1 UBASH3B UBE2D3 UBE2F UBE2Q1 UBE4A UBL3 UBLCP1 UBR7 UBXN6 UCHL5 UCK2 UCP2 UFC1 UGDH UGGT1 ULBP3 ULK3 UNC50 UPRT UQCC6 URM1 UROS USO1 USP1 USP18 USP21 USP24 USP26 USP28 USP39 USP46 USP9X UTP14A UTP23 UTP25 UTP3 UTP4 UTRN VAMP7 VANGL1 VAPB VASN VCF2 VDAC1 VDAC2 VEGFA VEGFC VEZF1 VPS33A VPS35L VPS39 VPS4B VPS54 VPS8 VRK1 VSIG10 VTI1B VWA5B1 WAPL WARS2 WAS WASHC2C WASHC5 WBP11 WDR11 WDR12 WDR33 WDR4 WDR45B WDR6 WDR82 WDR90 WDSUB1 WFDC10B WFDC13 WFS1 WNK4 WNT4 WNT5A WRAP73 WRN WWC2 XAGE2 XPC XPNPEP2 XPO7 XRCC2 XRCC6 YARS1 YME1L1 YTHDF2 YTHDF3 YWHAB YWHAH YWHAQ ZBED4 ZBTB1 ZBTB11 ZBTB38 ZBTB46 ZBTB5 ZBTB8B ZC3H12C ZC3H14 ZC3H8 ZDHHC22 ZDHHC6 ZFAND1 ZFHX4 ZFP36L2 ZFP37 ZFP82 ZFP92 ZFR ZFY ZGLP1 ZGRF1 ZKSCAN5 ZKSCAN7 ZNF106 ZNF12 ZNF17 ZNF175 ZNF181 ZNF189 ZNF232 ZNF26 ZNF28 ZNF3 ZNF304 ZNF322 ZNF331 ZNF385C ZNF394 ZNF41 ZNF451 ZNF460 ZNF461 ZNF507 ZNF510 ZNF532 ZNF547 ZNF562 ZNF576 ZNF577 ZNF594 ZNF605 ZNF608 ZNF609 ZNF660 ZNF664 ZNF676 ZNF705A ZNF780B ZNF790 ZNF792 ZNF837 ZNF85 ZNF883 ZRSR2 ZSCAN29 ZSCAN31 ZSCAN32 ZSWIM1 ZSWIM3 ZSWIM4 ZUP1 ZWILCH ZWINT ZYG11B

Column: 13046_2019_1384_MOESM2_ESM.xlsx-mRNA_FC_1_5-Gene_Symbol
Caption: the transcriptome of HUVECs in norm-Exo and control group, a total of 1656 mRNAs, 100**2**  Differentially expressed RNA between control group and norm-Exo group. (XLSX 1939 kb)
Genes (1598): AATF ABCA6 ABCA7 ABCB11 ABCB7 ABCC4 ABCC5 ABCD3 ABCG1 ABCG2 ABI2 ACAA2 ACACA ACER2 ACKR3 ACOT2 ACSF2 ACY3 ADAM22 ADAM23 ADAMTS10 ADAMTS4 ADAMTS8 ADAP2 ADAT1 ADAT2 ADGRF5 ADGRG1 ADGRG6 ADIPOR2 ADPGK AFAP1L2 AFDN AFG3L2 AGAP1 AGAP6 AGO1 AGPAT5 AGPS AGR2 AGTPBP1 AHCTF1 AHCYL1 AHR AHSA1 AIDA AK4 AK5 AK9 AKAP12 AKR1D1 ALAS1 ALCAM ALDH16A1 ALDH1A2 ALDH9A1 ALOX12 ALS2 AMER2 AMIGO1 AMOT ANAPC1 ANGEL2 ANGPT1 ANK2 ANKDD1B ANKHD1 ANKRD12 ANKRD34A ANKRD50 ANKRD9 ANO10 ANP32A ANXA8 AP2B1 APAF1 APBB2 APC API5 APLN APLP2 APOC3 APOL2 APRT ARAP3 ARCN1 AREG AREL1 ARFGEF2 ARG2 ARGLU1 ARHGAP11B ARHGAP19 ARHGAP23 ARL15 ARMCX2 ARPC1A ARPP19 ARRB1 ARRDC3 ARSH ART1 ASAP1 ASB8 ASCC3 ASNS ASPM ASS1 ATAD2 ATG101 ATG16L1 ATG2B ATG4A ATP13A3 ATP1B1 ATP6V1G1 ATP7B AURKA AVPI1 AXL B2M B3GLCT B3GNT2 BACE2 BAG5 BAZ1A BCAT1 BCL2L14 BCL6B BEX3 BGN BHLHE41 BIVM-ERCC5 BKGD BLCAP BLID BLMH BLOC1S4 BLTP1 BLVRA BMP2K BMP4 BNC2 BOLA3 BSCL2 BSPH1 BTBD16 BTBD7 BTG3 BUB1 BUB1B BUB3 C10orf67 C12orf43 C12orf75 C19orf47 C1orf174 C1orf21 C1orf54 C2CD4C C2orf76 C4orf46 C6orf89 CAB39L CABP7 CALCRL CALD1 CALML5 CAND1 CANX CAPN5 CAPRIN2 CARD16 CARD6 CARS1 CARS2 CASP8 CASQ1 CAST CAT CATSPER1 CBX1 CBX5 CCDC159 CCDC18 CCDC34 CCDC47 CCDC57 CCDC7 CCDC77 CCDC92 CCKAR CCL11 CCL2 CCL20 CCL24 CCNB2 CCNE1 CCNG2 CCT4 CCT7 CD34 CD52 CD79A CD93 CDC45 CDC50A CDC6 CDC7 CDC73 CDCA7L CDCA8 CDHR1 CDK2 CDKN1B CDNF CEBPG CENPF CENPK CEP104 CEP152 CEP55 CEP78 CERK CERS4 CERS6 CETN2 CFAP144 CFAP68 CFHR3 CGGBP1 CHAF1B CHCHD3 CHD1 CHD1L CHD7 CHFR CHKA CHMP2B CHMP4C CHRAC1 CHRM2 CHST4 CHTOP CIB4 CIDEC CIMIP2C CIPC CKAP5 CLASP1 CLCA1 CLCC1 CLCN3 CLDN10 CLEC4A CLIC4 CLINT1 CLIP1 CLIP4 CLMP CLU CMAS CNOT9 CNTRL COA7 COBLL1 COL26A1 COL27A1 COMMD8 COPRS CORO1C COX15 COX7A1 CPSF2 CPSF3 CRABP2 CRCT1 CRYM CRYZ CSF1 CSH2 CSKMT CSNK2A1 CSNK2A2 CST11 CSTF2 CT45A3 CT45A5 CT45A6 CT45A7 CTHRC1 CTNNBL1 CTNND1 CTPS1 CTPS2 CTR9 CTSS CTSV CUEDC2 CUL3 CUL4B CWF19L1 CXCL1 CXCL11 CXCL8 CYBRD1 CYP2C18 CYP2R1 CYP51A1 CYRIB CYSRT1 CYTL1 CYYR1 DAAM1 DAP3 DAPK2 DARS2 DAW1 DAZ4 DCAF10 DCAF4L1 DCAF6 DCPS DCTD DCTN5 DCTN6 DDAH1 DDHD2 DDR2 DDX1 DDX10 DDX17 DDX18 DDX24 DDX27 DDX42 DDX46 DDX49 DDX53 DEFA5 DEGS1 DENND1C DEPDC1 DEPP1 DESI2 DET1 DGAT2L6 DGKD DHCR7 DHPS DHRS9 DHX33 DHX37 DHX9 DIDO1 DIPK2B DIXDC1 DKC1 DKK3 DLC1 DLG3 DLL1 DNAJA2 DNAJB8 DNAJC10 DNAJC13 DNAJC16 DNAJC4 DNLZ DOCK10 DOCK5 DOCK7 DPYSL3 DRC1 DSCAM DSCAML1 DSN1 DTX3L DUS2 DUSP15 DUSP2 DUSP4 DUSP7 DYNC1H1 DYNC1I1 DYSF DZIP3 E2F1 E2F8 EBNA1BP2 ECI2 ECM1 ECT2 EDEM2 EDRF1 EEA1 EEF1AKMT2 EFCAB11 EFNA1 EFNB1 EFR3A EHBP1L1 EID1 EID3 EIF2AK4 EIF2B1 EIF3A EIF3D EIF3I EIF3J EIF3L EIF4A3 EIF4E3 EIF5A2 EIF5B ELMOD1 ELP1 ELP2 EMCN EMP1 ENAH ENAM ENOPH1 ENOSF1 ENPEP ENPP7 ENTPD5 EPB41L1 EPB41L2 EPB41L5 EPHA4 EPHB6 EPS8 ERCC3 ERI1 ERLIN1 ERP29 ERRFI1 ERVH48-1 ETFRF1 ETV1 EXOC4 EXOC6B EXOSC3 EXOSC7 EXTL3 EZR FABP2 FAF2 FAM120B FAM124B FAM163A FAM171B FAM174A FAM180A FAM184B FAM193B FAM199X FAM25C FAM3C FAM43B FAM50A FAM76A FAM91A1 FAR1 FARP1 FBH1 FBL FBLN5 FBXL13 FBXL3 FBXO3 FBXO42 FBXO45 FBXO7 FBXW2 FDFT1 FEN1 FER FERMT1 FFAR3 FGF14 FGFR1 FIRRM FKBP4 FLVCR2 FMC1-LUC7L2 FMNL2 FNBP4 FNDC3A FNDC9 FOLH1 FOXI3 FOXM1 FOXO6 FOXRED2 FRRS1 FSTL1 FUBP1 FUBP3 FUNDC1 FUT5 FUT8 FYRD1 FZD4 FZD7 G6PC1 GABBR2 GADD45A GALNT1 GART GASK1B GATAD1 GATC GBA2 GBE1 GBP1 GBP7 GCLM GCM1 GCSAM GDAP2 GDF7 GDPD5 GEMIN8 GFPT1 GH1 GID8 GINS1 GLA GLE1 GLMP GLO1 GLUD2 GMFG GMNN GMPR2 GNA13 GNAI1 GNG11 GNL2 GOPC GORASP2 GOSR1 GOT1 GPAT4 GPATCH2L GPC4 GPR107 GPR143 GPRC6A GPX4 GRAMD2B GRAP2 GRB14 GRM4 GRM8 GRPEL1 GRTP1 GSS GSTM3 GSX2 GTF2A1 GTF2F2 GTF2IRD2 GTF3C2 GTPBP4 GUCY2F H1-10 HACD2 HACD3 HACE1 HAUS4 HCCS HDLBP HEATR1 HEATR3 HEBP1 HERC3 HERPUD1 HES3 HEY2 HIGD1B HIPK1 HJURP HLA-A HLA-B HLA-DPA1 HLA-DPB1 HLA-E HLA-F HLTF HMSD HNF1A HNRNPA1L2 HNRNPA2B1 HNRNPF HNRNPH1 HNRNPR HORMAD1 HOXA6 HOXD1 HOXD3 HP1BP3 HPF1 HPS5 HROB HS2ST1 HS6ST3 HSD17B12 HSD17B4 HSDL2 HSF2 HSPA13 HSPA1B HSPA4 HSPA4L HSPA5 HSPA9 HSPH1 HTR1D HTR3B HTR4 HTRA1 HUS1 IARS1 IARS2 ICOSLG ID1 ID2 IDH1 IFI16 IFI27 IFI35 IFI6 IFRD1 IFT70A IGF2BP3 IGFBP2 IGFBP7 IGFL2 IGFL4 IKZF2 IKZF5 IL13RA1 IL18BP IL1RAP IL32 IL33R IMPACT IMPDH2 INF2 ING5 INHA INPP5B INPP5D INSL3 INSYN2B INTS10 INTS7 IP6K3 IPO8 IQCJ IQCK IQGAP1 IRF3 IRF9 ISG15 ISL2 ISY1 ISY1-RAB43 ITGA3 ITGB1BP1 ITPA ITSN1 ITSN2 IVNS1ABP IWS1 JADE3 JHY JOSD1 KANK1 KATNA1 KCNA10 KCNAB1 KCND2 KCNE1 KCNK12 KDM4A KDM4B KDSR KIAA0040 KIF11 KIF15 KIF20A KIF23 KIF2C KIF4A KIF5B KIFBP KIFC1 KISS1R KITLG KLF12 KLF7 KLHL2 KLHL20 KLHL5 KLHL7 KLHL8 KLRG1 KMT5B KNL1 KPNA1 KPNA3 KPNA4 KPNA6 KPNB1 KRAS KRT15 KRT19 KRT222 KRT7 KRT80 KRTAP1-4 KRTAP10-10 KRTAP13-3 KRTAP19-1 KTN1 KY KYAT1 LAMA5 LANCL1 LARS1 LCE3E LCK LCLAT1 LCN1 LCOR LDHA LEO1 LEPR LGALS12 LGALS9 LGALS9C LILRA6 LIN54 LINGO3 LIPE LMAN1 LMOD1 LPCAT3 LPIN2 LRBA LRP8 LRRC1 LRRC17 LRRC3 LRRC32 LRRN2 LRRTM1 LSG1 LTA4H LTO1 LY6G5C LYPLA1 MACIR MACO1 MACROH2A2 MAG MAGEB1 MAGEB5 MAGI3 MAN2B2 MANF MAOA MAP1LC3A MAP2K6 MAP3K20 MAP3K7 MAP7D3 MAPK14 MAPK8 MAPK9 MAPKAPK2 MAPRE2 MARCKSL1 MASP1 MAT2A MBLAC1 MBOAT1 MBTPS2 MCC MCCC1 MCM6 MCM7 MDK ME1 MED11 MED13L MED25 MEDAG MEIS1 MEST METAP1D METTL5 MFGE8 MFSD1 MGARP MGP MGST2 MKRN1 MMACHC MMP10 MMP2 MMP8 MND1 MNX1 MOB3B MOCS3 MON2 MORC4 MOV10 MPHOSPH9 MPO MPZL1 MRFAP1 MRGPRX1 MRPL30 MRPL58 MRPS18B MRPS27 MRPS9 MS4A6A MSANTD3-TMEFF1 MSH2 MSH5 MSH6 MSI2 MSMO1 MSMP MSR1 MT1A MT1B MT1E MT1F MT1G MT1H MT1M MT1X MT2A MTA3 MTCH2 MTERF4 MTF1 MTFMT MTHFD1 MTHFD2 MTMR10 MTMR12 MTMR2 MTRF1L MTRFR MUC2 MX1 MXRA5 MYH1 MYL2 MYL7 MYO1A MYO3B MYO5A MYPOP MYSM1 N4BP1 NAA15 NAA16 NABP2 NAIF1 NALCN NASP NBAS NBPF14 NBR1 NCAPD2 NCAPG NCAPG2 NCAPH NCEH1 NCKAP1 NCOA2 NCR3LG1 NDEL1 NDRG3 NDST1 NDUFA10 NDUFAF4 NDUFAF8 NDUFS2 NEGR1 NEK2 NELFCD NELL1 NEURL1 NEUROG1 NEXN NFKB2 NFKBIA NFKBIB NFX1 NFYC NGF NHLRC2 NHSL2 NIBAN3 NID1 NIN NKPD1 NKTR NLK NLRP1 NOL10 NOL7 NOL9 NONO NOS3 NOTCH2 NOXRED1 NPIPA1 NQO2 NR3C1 NRCAM NRDC NRIP3 NRN1 NRXN1 NSG1 NSUN2 NT5C2 NUCLEOLIN NUDT14 NUDT19 NUF2 NUFIP2 NUP133 NUP50 NUP93 NUS1 OAS2 OBP2B OCSTAMP OLAH OLIG2 OPA1 OPCML OR1L4 OR2B6 OR2T10 OR5D18 OR6C75 OR6C76 ORC5 ORC6 OSBPL11 OSBPL3 OSBPL7 OXCT1 OXLD1 P2RX3 P2RX4 P2RY4 P3H2 PABPC4L PACSIN2 PAFAH1B1 PAFAH2 PALLD PALS1 PANK1 PAPSS1 PARL PARP1 PARP4 PATJ PAX5 PAXIP1 PCBP3 PCDH12 PCNA PCYOX1 PDAP1 PDE7B PDIA5 PDIA6 PDS5A PDSS2 PDYN PDZD8 PECAM1 PEPD PER1 PEX2 PFN2 PGAM1 PGF PHACTR1 PHIP PHKA1 PHLDA1 PHLPP2 PHTF2 PHYHD1 PIAS2 PIGA PIGR PIGT PIK3C2B PIK3CB PIP PIR PITX2 PKLR PKP3 PLA2G4A PLAAT1 PLAC8 PLCL2 PLD6 PLEC PLEK2 PLEKHA1 PLEKHA5 PLEKHF2 PLEKHG4 PLEKHO2 PLK1 PLK4 PLLP PLOD2 PLPBP PLPPR3 PM20D2 PMEPA1 PNRC1 PNRC2 POGLUT1 POLR1B POLR1E POLR1F POLR2D POLR3A POMC POSTN POTEM POU2AF2 POU3F2 PPAT PPM1B PPME1 PPP1R15B PPP1R3E PPP1R3F PPP1R7 PPP2CA PPP2R2A PPP2R3B PPP2R5A PPP3R1 PPT1 PRAMEF8 PRC1 PRDM4 PRKAR2B PRKCA PRPF38A PRPS2 PRRC1 PRRC2A PRRG1 PRSS2 PRSS3 PRSS54 PSAT1 PSMC3IP PSMC5 PSMD1 PSMD11 PSMD4 PSMD5 PSMD7 PSMG1 PSPC1 PTAR1 PTDSS1 PTGER4 PTGES3 PTPA PTPDC1 PTPRJ PTPRT PUM2 PXDN PYGB RAB14 RAB1A RAB21 RAB25 RAB28 RAB2A RAB31 RAB3B RAB3IP RAB42 RAB7A RAB8A RABEP1 RAC3 RAD51B RAE1 RAI14 RALBP1 RALGAPB RALGPS1 RALGPS2 RANBP17 RANGRF RAP1GDS1 RAPGEF5 RARG RBBP5 RBBP7 RBFA RBL2 RBM28 RBM39 RBMS1 RBMX RC3H1 RCL1 RDH10 RDH11 REEP4 REN REST REV1 REXO2 RFC2 RFC3 RFC5 RFFL RFX5 RGCC RGS3 RGS4 RHNO1 RHOT1 RIIAD1 RIOX2 RMC1 RMND1 RNF11 RNF13 RNF14 RNF144B RNF151 RNF185 RNF26 RNFT1 RO60 ROR1 RORA RPA2 RPGR RPH3AL RPP14 RPS6KC1 RRAGC RRM1 RRM2 RSBN1 RSPRY1 RTF1 RUMY1 RUMY2 RUMY3 RUMY4 RUNX1 RWDD4 SACM1L SACS SAG SAMD10 SAMHD1 SAMM50 SARAF SART3 SAT1 SCPEP1 SDAD1 SDC2 SDC3 SDR9C7 SEC23A SEH1L SEL1L SELENOM SEMA6B SEPHS1 SEPTIN10 SEPTIN4 SEPTIN8 SERINC3 SERPINA4 SERPINB2 SERPINB8 SERPINB9 SERPIND1 SESTD1 SETD2 SETD3 SETD9 SETDB1 SETSIP SETX SFXN1 SGCB SGIP1 SGK1 SGMS2 SGSM1 SH2D1A SH3BGRL SH3PXD2B SH3RF2 SHCBP1 SHROOM4 SIGLEC8 SIK2 SKA1 SKIL SKP2 SLAIN2 SLC16A11 SLC16A14 SLC1A1 SLC20A1 SLC22A8 SLC23A2 SLC25A31 SLC25A36 SLC25A42 SLC25A5 SLC26A1 SLC26A5 SLC26A6 SLC2A10 SLC30A1 SLC31A1 SLC35B1 SLC35B4 SLC35F5 SLC36A4 SLC37A4 SLC38A5 SLC39A10 SLC39A6 SLC39A9 SLC52A2 SLC5A5 SLC5A9 SLC6A2 SLC7A11 SLC7A2 SLC7A4 SLC7A6OS SLC8B1 SLX4IP SMC1A SMC2 SMC4 SMC5 SMCHD1 SMCO2 SMIM15 SMS SMYD4 SNAP29 SNAP47 SNAPC3 SNF8 SNRNP27 SNRNP35 SNRNP48 SNUPN SNX9 SOCS5 SOD2 SORBS2 SORD SP100 SPA17 SPAG9 SPATA21 SPATA2L SPATA31F1 SPCS3 SPDL1 SPIB SPIN1 SPIRE1 SPOCK1 SPOPL SPR SPRY4 SPTLC2 SQLE SQSTM1 SRD5A3 SRGAP2B SRGAP3 SRPRB SRRM2 SRSF1 SSH2 SSUH2 ST13 ST14 ST3GAL1 ST3GAL5 ST7L ST8SIA4 STAP2 STARD10 STARD4 STC2 STIP1 STK17A STK17B STN1 STOM STRAP STRIP2 STX18 STX1B STX2 STX8 STXBP4 STYK1 SUB1 SUDS3 SULF2 SULT1B1 SULT1E1 SUPV3L1 SUSD1 SUSD6 SVIL SWAP70 SYAP1 SYDE1 SYNJ2 SYT11 SYTL4 TAAR9 TAB3 TACC2 TACO1 TACSTD2 TAGLN TANK TAPBP TAS2R42 TBC1D19 TBC1D22B TBC1D2B TBC1D5 TBC1D7 TBCCD1 TBL1X TBL1XR1 TCERG1 TCIM TCTN3 TEFM TENM1 TENT4A TEP1 TES TEX10 TEX13A TFDP1 TFRC TGFBI TGFBR3L TGIF2 THADA THBS2 THEM4 THEM5 THOC5 THRAP3 THSD7A TIGD2 TIMP1 TK2 TM4SF18 TM9SF3 TMA16 TMCC3 TMED5 TMEFF1 TMEM100 TMEM123 TMEM126A TMEM135 TMEM145 TMEM150A TMEM154 TMEM156 TMEM161B TMEM182 TMEM184C TMEM216 TMEM218 TMEM233 TMEM248 TMEM25 TMEM65 TMEM70 TMEM97 TMOD3 TMSB4Y TMTC3 TNFRSF18 TNFRSF8 TNFSF10 TNIK TNNI3K TOE1 TOMM70 TOP2A TOX TPM4 TPP2 TPR TPX2 TRAF1 TRAPPC11 TRERF1 TRIB2 TRIM2 TRIM21 TRIM22 TRIM44 TRIM59 TRIM6 TRIM71 TRIO TRIP11 TRIP12 TRIP13 TRMT1L TRMT6 TRNAU1AP TRPM7 TSEN2 TSEN34 TSLIG3A TSPAN10 TSPAN13 TSPAN15 TSPAN16 TSPAN9 TSPO TSPYL6 TTC12 TTC33 TTC36 TTC39C TTC8 TTF2 TTI1 TTL TUBGCP4 TUSC2 TXNRD1 TYMS TYW5 UBA5 UBA7 UBD UBE2F UBE2H UBE2Q1 UBE2Q2 UBE4B UBL3 UBR2 UCHL5 UCK2 UGDH UGGT1 ULBP3 UPRT USP1 USP17L18 USP17L19 USP28 USP33 USP34 USP39 USP46 USP9X UTP14A UTP3 VANGL1 VCAM1 VDAC1 VEGFA VEGFC VGLL3 VIPAS39 VIRMA VMA21 VPS33A VPS33B VPS35L VPS54 VPS8 VSIG10 WASHC5 WDR48 WDR73 WDR76 WDSUB1 WFDC13 WFDC2 WFS1 WIPI1 WIPI2 WLS WNK4 WNT5A WRAP73 WRN WRNIP1 WWC2 XAGE2 XBP1 XRCC2 XRN2 YARS1 YES1 YWHAH ZBED8 ZBTB11 ZBTB2 ZBTB25 ZBTB35 ZBTB40 ZBTB5 ZC3H12C ZC3H14 ZCCHC7 ZDHHC22 ZFHX4 ZFP36L2 ZFP82 ZFP90 ZG16B ZKSCAN8 ZMPSTE24 ZNF106 ZNF12 ZNF180 ZNF181 ZNF189 ZNF232 ZNF280D ZNF304 ZNF385C ZNF493 ZNF502 ZNF507 ZNF510 ZNF512B ZNF532 ZNF577 ZNF609 ZNF628 ZNF648 ZNF664 ZNF676 ZNF763 ZNF766 ZNF780B ZUP1 ZWILCH
